Paper: PMC4207606
Source: Rummagene, which extracts columns of genes from supplementary tables. Genes are given as human symbols even where the study used another organism, and not in the table's order.

Column: pgen.1004646.s006.xls-Table_S5-Unnamed_5
Caption: each UCE for the number of times it is overlapped by a cancerCNA dataset (**Table S5**)  Analysis of the number of times each UCE is overlapped by the individual cancerCNA datasets.(XLS)  Click here for additional data file
Genes (264): AATF, ADGRB3, ADK, AFG1L, AGAP3, AGBL4, AGO1, AKAP6, AKT3, ALPK1, AP3B1, ARB2A, ARGLU1, ARHGAP15, ARID2, ASCC3, ATP9B, ATXN1, AUTS2, BCAS3, BCL11A, BEND4, BNC2, BPTF, BTRC, C6orf62, CAMKMT, CASK, CASZ1, CCAR1, CCDC171, CCDC178, CDIN1, CELF2, CELF4, CHST9, CLK3, CLK4, CNKSR2, CNOT2, CNTLN, CPEB2, CSDE1, CUX2, DACH1, DDX31, DDX3X, DDX5, DENND1A, DGKB, DHX15, DLG2, DNAH11, DPYD, DYRK1A, EBF1, EBF3, EHBP1, EIF3H, EIF5, ELAVL2, ELP4, EPC2, EPHA7, ERI3, ESRRG, ETV1, EXOC6B, EXT1, FAF1, FAM204A, FANCL, FAP, FBXW11, FHIP1B, FIGN, FOXG1, FOXP1, FOXP2, FOXP4, G3BP2, GLI3, GPD2, GRIA2, GRIA3, GRIA4, GRIN1, HAT1, HECTD1, HFM1, HHIP, HIRA, HNRNPA2B1, HNRNPDL, HNRNPH1, HNRNPK, HNRNPM, HNRNPR, HNRNPU, HOXA2, HOXA5, HOXB3, HOXB5, HOXB6, HOXC10, HOXC4, IKZF1, IQCH, KIAA1328, LCOR, LMO3, LMO4, LPP, LRBA, LRMDA, LRPPRC, LUC7L3, MAGI2, MAP2K5, MAP3K20, MAPKAP1, MATR3, MBD5, MBNL1, MBNL2, MCTP1, MECOM, MED1, MEF2C, MEIS2, METAP1D, MGA, MGMT, MIPOL1, MMS22L, MRRF, MSANTD2, NBEA, NFAT5, NFIA, NIPBL, NLGN3, NOVA1, NPAS3, NPTN, NR2F1, NRIP1, NRXN1, NRXN3, NTM, OGT, OLA1, OTP, PAX2, PAX5, PAX6, PBRM1, PBX3, PCBP2, PDGFRA, PEX14, PHOX2B, PKNOX2, PLP1, POLA1, POU6F2, PPP1R3A, PROX1, PRPF38B, PRPF39, PSMD14, PTBP2, PTGR3, PUM1, PUM2, QKI, QTMAN, RALGAPA1, RALGAPA2, RANBP17, RBBP6, RBFOX2, RBM14, RBM25, RBM39, RBMX, RNF220, RPGRIP1L, RPS6KC1, RSRC1, SALL1, SATB1, SDCCAG8, SETD5, SFPQ, SFXN5, SHTN1, SKAP1, SKAP2, SKOR2, SLC23A2, SLC25A21, SLC44A1, SNAP25, SOX5, SOX6, SP3, SRSF1, SRSF10, SRSF11, SRSF3, SRSF6, SRSF7, ST18, STAG2, STX18, SYNCRIP, TAF4B, TBC1D5, TBCA, TBR1, TCF12, TCF4, TCF7L2, TENM2, TFEC, TMEM164, TNPO1, TNRC6B, TOX, TOX3, TRA2A, TRA2B, TRPS1, TSHZ1, TSHZ2, TSHZ3, TSLIG3A, UBE2D2, UBE2D3, URI1, USH2A, VRK2, VSTM2A, VTI1A, WSB1, WWOX, XPO1, ZBTB16, ZBTB18, ZBTB20, ZCCHC7, ZEB2, ZFHX3, ZFHX4, ZFPM2, ZFR, ZIC3, ZMYM3, ZNF326, ZNF407, ZNF423, ZNF521, ZNF536
